Paper: PMC8175750
Source: Rummagene, which extracts columns of genes from supplementary tables. Genes are given as human symbols even where the study used another organism, and not in the table's order.

Column: 41598_2021_Article_91284.nxml--qPCR
Caption: synthesized by PrimeScript reverse transcriptase (Takara, Shiga, Japan) and amplified using gene-specific primers (Table **1**)  Primer sequences used for qPCRFOSACSL5SLC38A5ICAM2ASIC1CD9SSTR5VAV3SMARCA4AREGEREGSPP1MAPK13
Genes (13): SPP1, EREG, CD9, SMARCA4, AREG, SLC38A5, ICAM2, ACSL5, VAV3, ASIC1, MAPK13, FOS, SSTR5

Column: 41598_2021_91284_MOESM1_ESM.docx-0-Gene_Symbol
Caption: Supplementary Information
Genes (84): AKR1D1, SULT2A1, TNFSF14, POU2AF1, LY6D, GDPD3, MAB21L4, UNC93A, FJX1, ITGA10, TRIM22, CYP8B1, GRAP, ALDH8A1, EPO, HMGCS2, PPP1R14D, MBL2, SECTM1, TPPP2, PANX2, RIPPLY3, MAB21L3, GBP1, ACTL8, NFE2, P2RY8, PROCR, HKDC1, RBBP8NL, SLC6A9, XPNPEP2, ADAM19, SLC12A8, INHBE, TMEM74B, CTSS, FRMPD2, ALOX5AP, ASB4, C8orf58, IL1RN, KRTAP3-1, NR1H4, VAV3, MCHR1, PCDHB16, TBX4, BHLHA15, ODAM, C8A, WDR72, ABRACL, DGKK, FAM181A, ITIH1, ACSM2B, AGXT, PCYT1B, HOXD1, HAVCR1, C9orf152, APOLD1, CLDN2, ART4, TMEM121, FCGBP, PPP2R2C, INHA, GAS7, UGT2B4, GGT6, SLC17A2, TSPO, FGF11, FXYD2, NUGGC, ROM1, SUSD3, PTCHD4, LCP1, TRIM50, DRC7, SULT1E1

Column: 41598_2021_91284_MOESM1_ESM.docx-1-Gene_Symbol
Caption: Supplementary Information
Genes (57): SLFN5, KLF2, ADGRB2, EFR3B, VSIR, GGACT, BMP8B, KIAA0513, PDCD1, DNAH2, CCR4, IL11, MT2A, WDR97, DPEP2, ZNF117, CAGE1, CAPN5, DPYSL3, NPIPA5, OMP, GADD45B, LFNG, SLC22A1, CCDC92, SEC31B, EGR1, ABCA5, RFESD, KCTD21, GNG3, ZNF837, ACSBG1, SEC14L5, ITGA2B, FOS, YPEL1, ZFP36, MAFB, SERPINB9, SIPA1L2, MAP1A, NUTM2D, ARRDC4, ADHFE1, ART5, TMEM175, LRRC73, LRRTM4, ZC3H6, ZC3H10, CRISPLD2, PLIN5, TXNIP, VWA5B2, ABCA3, INA

Column: 41598_2021_91284_MOESM1_ESM.docx-2-Gene_Symbol
Caption: Supplementary Information
Genes (87): ACTL8, SLC22A9, TRIM22, PTCHD4, AKR1D1, DEPTOR, CLDN2, IHH, ALOX5AP, NFE2, ASB4, TLR4, POU2AF1, C8A, SLC12A8, MAB21L4, MSI1, AMHR2, SLC44A4, PKD1L2, TPPP2, INHBE, SLC17A2, FCGBP, PCDHB16, SULT1E1, ODAM, MYO10, MBOAT4, C4BPB, PPP2R2C, DGKK, SEC14L6, GBP1, RHOJ, GSTA1, XAF1, EPO, BCAS1, C9orf152, UNC93A, RIPPLY3, MBL2, LY6D, FGF11, SULT2A1, LCP1, FRMPD2, CBLN3, UPK3A, TBX4, CYP8B1, VAV3, PALM3, PDIA2, GRAP, FXYD2, PCYT1B, AGXT, ACSM2A, OAS1, TSPAN32, SUSD3, GIMAP2, NMI, HAVCR1, SH2D2A, P2RY8, KRTAP3-1, DRC7, PRSS8, FAM229A, FYB1, FOXP2, GNAT1, UGT2B4, AMPD3, EPHA1, ATP6V1E2, NR1H4, IL1RN, LDLRAD1, CRYBB3, PDE3A, CTSS, ARHGEF5, XPNPEP2

Column: 41598_2021_91284_MOESM1_ESM.docx-3-Gene_Symbol
Caption: Supplementary Information
Genes (67): INA, SNPH, MAP1A, IZUMO4, HTRA1, DPYSL3, GPC5, CCDC78, DPEP2, HAP1, PLIN5, KMT5C, ZC3H6, EVI5L, LIN7B, TXNIP, AHRR, SPATC1L, IL11, CPLANE2, LFNG, KCTD21, OSBPL7, EGR1, EFNB2, RNF183, WDR97, KIAA0513, VGF, CYP7B1, NUTM2D, ARRDC4, EFR3B, BMP8B, ZSWIM6, SERPINB9, PPM1J, SRXN1, ZFP36, FOS, NRGN, CLBA1, MAFA, CIMIP2A, S100A9, METRNL, TAX1BP3, ACSBG1, ADHFE1, ITGA2B, ZC3H10, MTHFR, SEC14L5, ZNF117, THEMIS2, GADD45B, TANC2, MAFB, IL11RA, ABLIM2, YPEL1, ARC, SERTAD1, OSGIN1, ADGRB2, ARMH4, CDKL4
